Paper: PMC3755600
Gene lists read by software from the paper's tables and supplementary files (Rummagene). Names were converted to human gene symbols, whatever the organism studied; row order is not kept.

Column: v1.xml-TABLE_2-ABBREVIATION
Genes (122): BASP1, BNC1, C3AR1, C5AR1, CARD16, CARHSP1, CCL2, CCL20, CCL3, CCL4, CCL7, CCR1, CCRL2, CD14, CD163, CD274, CD86, CD93, CDH3, CDKN3, CKS2, COL15A1, COL4A1, COL4A2, CSF3, CSF3R, CXCL2, CXCL3, CXCL5, CXCL6, CXCL8, CXCR2, CYBB, DCBLD1, DSC2, DSG3, FCAR, FCER1G, FCGR1A, FCGR2A, FCGR3A, FCN1, FGR, FOXM1, FPR1, FYB1, G0S2, GPX2, HCLS1, HIF1A, HSPA6, IFI30, IGSF6, IL13RA1, IL13RA2, IL18RAP, IL1A, IL1B, IL24, IL33R, IL4R, IL6, IL7R, ISG15, ITGAX, ITGB2, KDM5D, KRT16, KRT17, KRT6A, KRT6B, LAIR1, LAMA1, LAMB1, LILRB1, LILRB2, MMP1, MMP19, MMP3, MMP9, MNDA, MT1X, MX1, NCF2, NFIL3, NLRC4, NRCAM, PCDH17, PCDH7, PPBP, PTGS2, PTHLH, PTX3, PXDN, S100A12, S100A2, S100A7, S100A8, S100A9, S100P, SELE, SELL, SLC11A1, SOD2, STK17A, TBXAS1, TFPI2, THBS1, TLR1, TLR2, TLR8, TNC, TNFAIP6, TNFRSF10B, TNFRSF10C, TNFRSF10D, TNFRSF12A, TNFSF13B, TREM1, UBFD1, UHRF1, ULBP2

Column: v1.xml-Table_3-Unnamed_0
Genes (5): CXCL8, IL6, SPP1, THBS1, TNFRSF10B
